Paper: PMC4933914
Source: Rummagene, which extracts columns of genes from supplementary tables. Genes are given as human symbols even where the study used another organism, and not in the table's order.

Column: srep29219-s2.xls-Table_S2-Unnamed_16
Caption: Supplementary Table S1-S4
Genes (886): TMEM9 LPP MNAT1 SPEG ODAD2 TAFA5 COL18A1 TUT4 ATAD2B RPS6KC1 PRKCA ATP6V1C2 GNAQ IFNB1 PIK3CG SORL1 ACOT7 TRAPPC11 DBR1 RAB14 SLC35F5 NOVA1 BLTP3B NEMF RGS16 CNTLN PLCB4 SLC30A7 SLC8A1 TRIM44 ZNF304 TBC1D5 FLVCR2 SPP1 CCNG1 MTSS1 SMTNL2 GPR161 MGLL BDH2 TANK SUFU HS6ST3 DENND1A CEP43 TRIM40 BBS7 GPM6A MMP3 RWDD3 LHFPL3 ZDHHC14 CNTN1 ATXN7L1 CNTNAP4 RBM20 ZNRF2 HNF4G ADGRD1 SLC23A2 RASAL3 TCF7L2 RBMS1 CSNK2A2 H2BC15 QDPR WEE1 GALNT2 HMCN1 KIR2DS1 RBM47 GAS7 ZNF638 RUNDC3B CSNK1G1 NDFIP2 HSF2BP VAMP2 IGSF11 LRRK1 ZPBP UBR5 CTBS QSOX1 GUCY1A2 TCF12 SOX5 ATP2A3 PLCE1 PAX3 CNTNAP3 PCDH10 LMO3 MTMR3 XPOT BRD7 EEFSEC MRAS ELN NEK6 CRIM1 FAT1 CRTC1 CHAMP1 SEC23IP MPRIP CRLS1 VPS72 EAPP CTNNA2 CLASP2 MAPK14 ARHGEF10L CARF PPP2R2A RGS7 ARID4B UBE3C MICU3 ATG4C KRTAP10-2 UGT1A6 SLC15A1 DZIP1 SERBP1 ME1 ACAA2 SERPINA5 WIPF1 PRDM1 ECT2 NPY5R TXNL1 ISM1 AVPR1A USP47 CFAP100 PALM2AKAP2 CAMKMT CTNNA1 DTNBP1 ASIC1 UCK2 FSTL5 IRAK4 ASAP1 PBX2 DNAL1 PTPRK LHX4 COL11A1 ETFDH SEMA3C LMBR1 SLC35G2 COA5 CTDSPL PLCG1 OLFM1 RBFOX2 ATG5 UBQLN4 SPAG9 NEDD9 TOP1 MINDY4 APOH IMPDH1 EXOC4 WDR59 CDH18 ASIC2 CYP26B1 MBLAC2 KRAS UVRAG PREX2 PDIA5 ACACA DLGAP5 PANX1 MTPN CLCN1 ADGRA1 GALNT13 MMD2 TTC7A ARMC1 GABRG1 TMEM108 HERC2 PEX5L ELAC2 CDH10 RIPK2 SLCO3A1 PRKG1 ABR RPAP2 GRM7 MFN1 SMPDL3B B4GALNT3 GNG2 STAU2 SGCD LRRC7 FGFRL1 SORBS1 ZNRF1 NOS1AP RAD51B SPTBN4 NLGN1 CLASP1 SIRPB1 TSPAN2 TMEM156 DCTN4 AGPS FASN TRPM8 TSHR CHD9 FAM180B MAP2K6 SLC5A9 CRELD2 C2CD5 GRIK3 MBOAT1 KYNU LCA5L ANAPC4 GTPBP10 MKLN1 SLC49A4 ATG101 ITLN2 PLXNA4 ZEB1 PTK2B SAMSN1 SHROOM3 MGAT5 SOX2 NRXN1 ATF7IP ARHGEF40 PHACTR1 PRDM8 ADGRL2 DLAT OPA1 AADAT ITGBL1 AKR1A1 EIF3B KLHL1 METTL15 MBP LSAMP MYLK ZNF621 CNTN5 CCL22 ADAMTS3 OSBPL3 ATP2C1 N4BP1 TBX20 KALRN DCTN1 PTPRG MSH4 ACSS3 SUGCT MAN2A1 ASB15 KRIT1 RFT1 OLFM3 CTNNA3 UGT2A3 TBC1D22A PBX3 AFF4 CHSY3 GRIK1 SFTPC CHD1 GGTA1 TUSC3 TBC1D24 GBE1 TYRP1 NKAIN2 ADK ANTXR2 CDH23 FUT4 LSG1 TECRL FAM168B AOAH CYP39A1 LRRC4B SLC44A5 GRIK2 KLF11 PLXNA2 ITPK1 NSG1 H1-8 SERPINA12 R3HDM2 AMPH GALNT5 PPP2R5C CD38 VMP1 ANXA5 GSDMC RAB8B TANC2 BPIFA3 CNGA1 ELMOD1 ZNF596 YEATS4 SGTB TENT2 GDF5 RELN ZNF200 PEX7 OR12D2 TRPC7 LYST SLC26A7 BMAL2 ELP4 ZNF277 DYNC1I2 SND1 GDI2 DAW1 TIAL1 GORAB NR2F2 TSPAN32 ADAMTS6 STARD13 FLACC1 CBLN2 DIP2C FANCC NUP210 CLSPN CCDC102A ADAMDEC1 GLYATL3 ASCC2 WDR43 UNC80 GPR158 DIAPH3 TMEM65 APOBEC3A ERCC6L2 NXPH1 DEPTOR BRINP3 FTO DOCK10 ARHGAP15 DMBX1 RUNX1 WNT5A BBOX1 CDH7 DCUN1D1 XRCC3 TRRAP PILRA ANO4 RABGEF1 APBB2 MTMR9 EPB41L4A RAB6A CIBAR1 LMNB1 IPO8 KLHL29 ADGRL3 SOD2 FRMD4A CACNB2 SLC6A9 UBE2G1 AHDC1 LCMT1 GMDS SNX7 S100A12 GMPS CRHR1 SBF2 UBE3D NADSYN1 PC FLT1 APOL3 MAPK10 POGK NDST4 LAMC1 CPQ ZNF879 MCCC1 TINAG FAT3 SLC2A13 DDR2 MYBL2 CSTF3 MMS22L NT5C3A CELF4 RECQL5 CEP57 MEF2A HDAC2 GLT1D1 GRB14 FAM124B GPC5 BRINP1 KIFAP3 RSRC1 HFM1 HS6ST1 EPS15L1 IRF2 TLL1 ZDHHC3 KTN1 ERLIN1 CCSER1 MTRR UBLCP1 ITGB5 NCAPG2 CBR1 RASGRP1 DNAJA2 SYK RBL1 GNLY ASS1 ADAMTS20 WRN STK17B ANO1 CPLX2 ATF7IP2 RAPGEF1 ADGB STX8 CDH13 BIRC3 SMAD5 LPIN3 KATNAL2 DGKB GLTP CAPN5 LCORL PJA2 ADCY1 AFAP1 SOX30 PCDH17 CDYL2 KHDRBS3 MERTK PMS1 NME7 PLXNC1 KIF21A SLC22A15 DDX20 MIA2 JAKMIP1 GXYLT1 IL31RA GDNF NR2F1 PAXIP1 HIBADH ARHGEF17 CAMK2G PAPSS1 ILDR2 CARMIL1 AK5 SOX6 FBP2 CLYBL SYNM STAB2 TRAF3 RNF32 RCC2 MAFF FNDC3B ZNF423 STXBP5 KCNAB1 HK3 KCNIP1 FGF14 PGM5 NAV3 HACD2 WDR7 FAR1 SHISA9 IGLL1 DIS3L2 RAB11FIP5 DDHD1 TFAP2B FER PACRG ACAP2 TSPAN14 ARHGEF12 SLC7A1 ANKRD6 DENND2B FBXO47 ATF2 AKR1D1 RNGTT PTPN13 G2E3 IFT81 FOXA1 NADK2 COL15A1 NDUFB5 FCGR2A ALKBH8 FAM78B PRKN PARP8 DCAF17 BOC MAN1A2 BLK RALYL ZNF331 SNX14 PANK4 GTF2I DNM2 ABTB3 KCND2 HMG20A DRC1 CDK14 NF1 AFF1 ARHGEF4 SNX29 FHIT FNDC3A RABEP1 CIST1 ACP7 PSTPIP1 SLC35B4 PAFAH1B1 CA10 CACNA2D1 LRRK2 AKT3 NALF1 SENP7 EIF4B DPP10 HADHA EXOC2 SEZ6 SEC62 DPPA2 ADAM9 ARHGEF16 TBC1D4 TMEM213 PLEKHG3 ZNF609 IPO11 GOLIM4 BMP10 HELB RHOU PPP2R2B TAF2 ASB5 CNTN6 OTOG ODF2L SCNN1B PBK E2F3 STXBP6 PROK2 KCNH5 SFMBT2 CROT MMP20 WASL EPHB3 PIK3CB SVBP NMD3 DPYD ASH1L TTC1 CHCHD6 ATL1 AUH CACNA1D TMEM50B NRP1 BMPER ADAM23 ALS2CL MYADM STK3 FLI1 ZFYVE16 SLC35F3 GADL1 NOX5 KCNH1 BEGAIN SIDT1 SENP6 ALDH1L2 NTN1 MRPL48 ADAM12 CDKAL1 CCNB2 TBX2 NTRK3 TOPBP1 DDX10 LAMP5 LARS1 ZNF385B CLSTN2 AOX1 PM20D1 SVOPL PPP3CC SAP30 CTNNBL1 CCDC39 ADRA1D COL26A1 ASZ1 UBR2 MRPL22 SLIT3 DECR1 OSBP2 DNAH9 KCTD8 C1RL HLX RHBDF1 SEC14L1 DPY19L2 URI1 PGM2L1 SLC71A2 BAG2 JAKMIP2 ALDH4A1 HSD17B12 KPNA6 PTPN9 HLF NDUFA10 SEMA3A WDR5 LRRC20 TMEM45A TKT RASGEF1C FARS2 NRP2 CLEC5A GNAT1 FOCAD EPB41L5 FANCL NEGR1 SCMH1 SYT10 GULP1 MAPKAPK5 HSD17B11 TAS2R10 EXOC3L4 USO1 PANX2 RSPH1 MB21D2 GSTA3 OXNAD1 PLCL1 STK39 SORCS3 SIRPA CERT1 PCDHB11 ERICH2 LDLRAD3 OPCML ASCC3 HCLS1 ZDHHC21 SLA2 MYH11 NLK EMILIN2 SLC39A11 CADPS2 NOD1 GLDC CCT6B STXBP5L GPD1L PRDM5 PIK3C2G ENKUR IQSEC1 SLC35E4 SI PHF19 LHFPL6 PARN EFR3A ADD3 DARS1 ULK1 GPANK1 SYT1 TUBGCP3 DUSP10 SDC3 BAALC CLIP4 BAZ1B SORCS1 PTGFR ACTR3 PROS1 TARP KIF27 CHCHD3 ZNF804B CTSD ZCCHC7 SUPT3H GPATCH2L ANO5 GALNTL6 FYTTD1 ADAMTS12 AP3B1 EDNRA DPP6 CELF2 WDPCP DAB2 LAMA4 ANO10 UBE2H VAX2 NPTX1 ATP8B1 ARID4A PEX14 MSI2 ARNT LY6H APP BRF2 TBCEL SEC22A DCT HAVCR1 POU6F2 RSAD2 USP33 ERICH1 LRP11 NAA35 MCPH1 NBAS PHF21A SALL1 CSPP1 QRFPR TTC38 COG2 MRPS9 COLGALT2 UBAP2 MYOM2 GJA5 INPP4A KCNK1 HS3ST2 ARSG CBS SHROOM1 FH CCT8 NFYA WASF3 GTF2H2 PITPNB TNPO1 GBX2 CHRNA1 MACROD2 PLAGL1 NEUROD1 SQOR BCL2L13 SLC16A7 YIPF5 GRM8 FAM110B FRMD5 SORBS2 MCUB HDGFL3 PPM1H CNNM4 NETO1 PDZRN4 RPH3AL FGF2 AKAP7 WWOX CENPP TOR3A FBXO30 RGS17 EXOG XXYLT1 SLC3A2 SLIT2 CBLB DET1 TMEM14A ANKS1B GRIA4 B2M ACER3 EPHA3 SLC6A11 KCNK17 TXLNB KLF15 KLHL42 TFAP2A
